Paper: PMC5360034
Gene lists read by software from the paper's tables and supplementary files (Rummagene). Names were converted to human gene symbols, whatever the organism studied; row order is not kept.

Column: 12943_2017_619_MOESM4_ESM.xls-up-GENE_NAME
Genes (167): ABL1, ABLIM1, ACTN4, ACTR2, ADAMTS10, ADGRA3, AEN, AGTRAP, AJUBA, ALG12, ANGPTL4, AP1B1, AP3M2, APOL2, ASRGL1, ATL2, B3GNT2, BET1L, BICRAL, BLOC1S6, BOP1, BTBD10, CA1, CACNA1E, CAMKK1, CAPN10, CARD10, CAVIN1, CCDC57, CCDC97, CHST5, CLDN15, CRCP, CREM, CTDP1, CTH, DDX11, DEGS1, DGLUCY, DNAJB14, DRD3, DTNBP1, DTX2, ECSIT, EHF, EIF5A, EMP2, ENDOD1, ENTPD4, EPN1, FAR2, FCSK, FGF11, FGF9, FLOT2, GDA, GEMIN4, GGA1, GLI4, GRN, H2AC6, HAUS6, IFT27, IL13RA1, ITGA7, JADE1, JARID2, JUN, KAT7, KDELR1, KIAA0586, KLC3, KRT6B, LCOR, LRCH4, LRP11, LRRC57, LYPLA1, LYPLA2, MAP2K3, MC1R, MCOLN2, MED15, MEX3D, MFGE8, MINK1, MPIG6B, MPZL1, NAP1L4, NOC4L, NPM2, NR1I3, NRBF2, NUP58, OR52I1, OTOG, PALD1, PARPBP, PCGF5, PCNT, PCTP, PER2, PHF12, PIBF1, PLEKHA2, PLEKHM2, PPM1A, PPP1R3B, PPP2R1A, PTPN11, R3HDM2, RAB12, RPS6KB2, RRM2, RSBN1L, RUNDC1, SAYSD1, SCAMP3, SERPINC1, SF3A1, SGK1, SLAIN2, SLC11A2, SLC13A2, SLC15A1, SLC35E3, SLC39A10, SMAD3, SMARCD2, SMG5, SNRPA, SUMF1, SUMF2, SYT12, TBCCD1, TMEM131, TMEM135, TMEM266, TMEM38A, TMEM63A, TOMM70, TP53, TRIM58, TRIM73, TRIO, TRMT10C, TSSC4, UBE2G2, UBE2J2, USP36, USP48, UTS2B, WASHC4, WDR62, WHAMM, WRAP73, ZAN, ZDHHC2, ZDHHC8, ZMYND15, ZNF215, ZNF280B, ZNF500, ZNF655, ZNF747, ZSCAN2, ZSCAN26

Column: 12943_2017_619_MOESM4_ESM.xls-down-GENE_NAME
Genes (120): AADACL2, ACADSB, AKNA, ARHGDIB, ARSG, ATP13A3, BBS9, BCL2L11, BMP7, C21orf58, C5orf15, CCDC13, CCDC78, CCL5, CD7, CD79B, CEP112, CHAD, CHST1, CLIC3, CMTM1, CRIP1, CSAG3, CTSW, CUX1, CYP2D6, DAB2IP, DAOA, DNAJB8, EHBP1, EIF4E, ELN, EML2, EMP3, FCMR, FCRL5, FGF6, FMN1, FNTA, FOS, GID4, GLI4, GMFG, GPLD1, GUCA2B, H1-3, H3C10, HACE1, HBD, HCLS1, HCRTR1, HLA-DQA1, HLA-DRB1, HS3ST3A1, ICAM5, IFT20, KCNK4, KLF7, KLHL40, KRT3, KRTAP1-3, KRTAP10-12, KRTAP19-1, KRTAP5-1, L3MBTL1, LHX1, LHX5, LMX1A, LMX1B, LRG1, LSP1, LTB, LYPD4, MAP3K7CL, MITF, MMP25, MPP3, MYCL, NCKIPSD, NDRG4, NHERF1, NKG7, NKX3-2, PCDH18, PECR, PLCG2, POU2F2, PPP1CB, PTCH2, PTGER3, PTPRCAP, PTPRK, RASA1, RBBP9, RNF122, RUNX3, SELENOM, SEMA7A, SFTPA1, SH3RF3, SHPK, SLC22A10, SLC22A2, SLC34A3, SLCO4C1, SMG6, SPRR2A, SUCO, SYT16, TMPRSS6, TMT1A, TSSK3, TTYH1, TUBAL3, UBA1, VCX, VHL, VHLL, WFDC2, ZNF197
